Paper: PMC9922286
Source: Rummagene, which extracts columns of genes from supplementary tables. Genes are given as human symbols even where the study used another organism, and not in the table's order.

Column: 41419_2022_5482_MOESM1_ESM.doc-0-Gene
Caption: significantly decreased the tumor volume and tumor weight compared with M group, (Supplementary Fig. **5d, e**)  Supplementary Information
Genes (6): ARG1, CCL2, CD68, GAPDH, MRC1, TLR4
